Gene lists read by software from the paper's tables and supplementary files (Rummagene). Names were converted to human gene symbols, whatever the organism studied; row order is not kept.

Genes (17): RPS15, RPS27, RPS18, RPS23, RPS21, RPS29, RPS20, RPS13, RPS26, RPS19, RPS25, RPS16, FAU, RPS17, RPS24, HTR1E, RPS28
Column: 12864_2026_13093_MOESM1_ESM.xlsx-Table_S1_Fish_phenotypes-Unnamed_2; 12864_2026_13093_MOESM1_ESM.xlsx-Table_S3_16S_abundances_water-Supplementary_table_S3_CLR_transformed_abundances_of_bacterial_families_in_water_samples; 12864_2026_13093_MOESM1_ESM.xlsx-Table_S4_16S_abundance_sedime-Supplementary_table_S4_CLR_transformed_abundances_of_bacterial_families_in_sediment_samples

Paper: PMC13543649
